Paper: PMC8643171
Gene lists read by software from the paper's tables and supplementary files (Rummagene). Names were converted to human gene symbols, whatever the organism studied; row order is not kept.

Column: ijgm-14-9051.nxml--Gene_Symbol
Caption: to the SR controls, known as DE hub genes (CD8A, IL7R, TNFSF13B, CXCL12, CCR5) (**Table 2**)  DE Hub Genes with Higher MCC Score in Protein–Protein Interaction NetworkCD8AIL7RTNFSF13BCXCL12CCR5
Genes (5): CXCL12 IL7R CCR5 TNFSF13B CD8A
